Paper: PMC12406179
Gene lists read by software from the paper's tables and supplementary files (Rummagene). Names were converted to human gene symbols, whatever the organism studied; row order is not kept.

Column: BIOT-20-e70106-s001.docx-2-Gene
Genes (6): GAPDH, MESP1, NANOG, POU5F1, RPLP0, SOX17
